Paper: PMC7336202 (part 2 of 2)
Gene lists read by software from the paper's tables and supplementary files (Rummagene). Names were converted to human gene symbols, whatever the organism studied; row order is not kept.

Column: 7283581.f1.xlsx-Suppl1-Unnamed_20
Genes (139): ITGB6 C3AR1 CAPN6 CD14 CHGA LGALS3 UCHL1 SCARB1 EXT1 GMPR KBTBD11 PFKP PRSS23 LTB MAPT PDLIM1 CDH12 ITGA1 UBL5 RFTN1 NUP43 HCLS1 RPL27A DDC EMILIN1 OTULINL ECM1 EGFL6 HCK TLR2 BASP1 RERGL FKBP11 AOAH TESC ARHGAP15 GBP2 BDNF NUAK1 SLC16A5 CD1D SLC5A12 TSPYL5 LZTS1 PPP1R14B MEF2C SRPX2 GHR RCN1 LST1 GM2A RUNX1 MATN2 EPB41L2 SAMSN1 SEPTIN6 TNFRSF10B CTSK CSF2RB NT5E ASPN SLIT3 ADORA2A RIPOR2 PILRA MRC2 SLC6A2 TGFBI NR3C2 CCL3 COLEC12 LGALS1 CORO1A CCDC91 ENTREP1 CSRP2 ATRNL1 HOMER3 HLF RPS21 ANKRD46 RPL36 RRAGD LAMA2 LILRA2 EIF4E2 SIRPA GZMB SUSD5 CLEC7A SMPDL3A NMT2 TACC2 CHPF2 BIRC3 ACTA2 FJX1 SLC12A8 PYGL IFI30 SYNJ2 TWIST1 SHANK2 TNFRSF12A FHL2 PTEN KCNE4 CPNE6 PAH CAVIN3 DDB2 TSPAN13 GPR65 SYNGR1 TSPYL4 S100A4 GPM6B CORO1C TULP4 CASP8 MYL6B PALS1 INSL4 TFAP2B NADK TRO CYTIP ARPC1B CST7 CLEC10A OSBPL3 ATP8A2 PTH1R SYNC KCTD3 TIMP1 RPS19 SERPIND1 ADH6

Column: 7283581.f1.xlsx-Suppl1-Unnamed_24
Genes (371): RABEP2 DNM3 IL2RB ABCG1 CSTF2T LEPROT MICALL1 GLYR1 TNF RFC1 STAT1 RPL35 MGAM LPA SIK3 ANGPTL2 PDK4 DST HOXA11 NUBP2 HSDL2 RAB1A NDRG2 SLC13A1 ANXA3 CASP1 HTATIP2 MYRF RHOF IMPDH2 RRP8 CDS1 TPGS2 EGF TRPC6 RAB38 EPHA3 SEPTIN11 HSP90AA1 MELK SASH1 LTBP1 TMBIM6 WWTR1 HEY2 SAC3D1 PTTG1 CDK1 CELSR2 CDH11 SEMA3F SLC7A6 NQO2 MET VTCN1 TMEM127 CAPN3 NID1 CDC42SE1 GINS1 MICB RCAN1 DAZAP2 TMEM47 SFPQ TAX1BP1 CEP55 PCK1 GPRC5B RHOBTB1 ACP3 HGD MCM5 RHBDF1 GADD45B CYP1B1 CLC PALLD SLC22A6 SLBP GLUL TNNC1 CD37 HSPD1 BCAR3 PDIA4 CYP4B1 TMEM97 ERAP1 POLA2 TNFRSF25 KLF7 YWHAZ KIRREL1 DUSP1 ARPC2 ARF6 NPY5R HHEX SNX2 LAMP5 ZFYVE21 LAT CLDN1 RELN RORA CDR2L CLEC11A B4GALT5 CALM1 ADGRB2 GJA4 GZMH ZCCHC24 OXTR CEBPA ADA2 PICALM DOCK6 TJP1 ENC1 LRCH4 MCL1 EFEMP2 APRT TCF3 RRM2 TPST1 CHODL IL27RA DOK2 SKP2 PRC1 PDLIM5 AZGP1 ALDH6A1 IPO4 APOBEC3F KANK3 DCHS1 ZBTB16 COL4A2 ZSCAN16 HSP90B1 USP48 SLC31A2 BEX4 CCNA2 HSPA1A DHRS3 GK3 F2R EPHB4 XCL1 NEDD9 AK4 TMSB10 TM4SF4 CLDND1 CTSC TNFAIP2 TNFRSF11B STOML1 CAMK2G CSK COL6A2 AGTR1 APOE RPP40 WSCD1 BNIP3L HSPA9 ADGRA2 CTIF CCNB2 DLGAP5 SLC25A36 SOCS2 PDE4B CKS2 DCXR GATA3 GABARAPL1 BHMT2 CLIP1 PGK1 SLC22A17 CDC42EP3 HNF1B SLC16A10 ELK3 RASAL1 CDKN1C YARS1 SH2B3 PAPSS1 ACSM2A MBTPS1 MAGI2 TRIB3 JCAD NUPR1 MYBL1 HMMR KTN1 ACTB NRCAM ADGRE1 MFSD6 PLCB1 DIPK1A VCAM1 DHRS2 ALDH2 PARVB EXPH5 WBP11 VAV3 SRPX PLXND1 NUSAP1 TMPRSS3 UQCRC2 CDC14A PSME4 NFKBIA PAX2 SELE PPM1F TUBA1A PTGES ZFAND5 G0S2 RAPGEF5 FERMT2 MYOZ2 EID1 TNS1 ATP2A3 H3-3A TPD52 RHOBTB3 LGALS8 IRF7 ACKR4 GBP1 WT1 SLC16A1 LHFPL2 ARHGEF6 APOBEC3B PML ALDH7A1 RASIP1 FKBP5 HPD KIF20A LPAR6 SPHK1 MXRA5 TCIRG1 REG1A NADSYN1 NREP TMEM258 PLTP PROM1 MRPS18A ARHGAP45 RGS10 HSPA12A ELF4 FAM20B ITGB5 PTP4A3 LPIN1 FCGR2C CXADR CD160 FGL2 PLAC8 TOX AASS SLC1A4 GPX1 PEBP1 NPY1R PTGER4 AGA PIK3C2B SHMT2 PLG RNF220 FGF1 TAGLN STX6 KANK1 LBR CUBN ABHD14A-ACY1 SLC15A2 PTPRD TSR3 KLC1 SLC43A3 NFATC3 FAS WIPF1 ALB DTL RNASE4 GPM6A EIF5 PLK2 TCAF1 RGS3 TMC6 TYMS EPHX2 SYNCRIP TAF1C FLRT3 TYRO3 NQO1 GABBR1 PGLS SLC39A6 GPHN CSPP1 SOBP GJA1 CCND1 ACSF2 SPTAN1 CTSZ ST14 TOR4A PSAP CAVIN2 OSBPL1A LPXN IGF1 PECAM1 ZNF593 SHC2 SLC37A4 EFNA5 SCAMP1 TEAD1 GREM1 JAG2 EFS SLC38A2 LSM7 KLRF1 NTAN1 UBA1 IQGAP2 WASL ITK GPR37 TAC1 UBE2G2 GUCY1B1 PSPH SS18 SOWAHC TCF4 COL4A1 IRAK1 IFFO1

Column: 7283581.f1.xlsx-Suppl1-Unnamed_28
Genes (41): TFAP2A SNX1 UQCR11 CBR4 TNFAIP3 SRGN ANXA4 KDR KCTD12 PHIP PDK3 CXCL2 CRISPLD2 PLCB4 FXYD1 RSAD2 COL18A1 ROCK2 SEC14L1 EFNB2 NAV3 TFRC TRIB2 DDX60 DIO2 TNFRSF1A IFIT1 PPP3R1 MAPRE2 SH3BP5 ACTN4 ST3GAL6 MARCHF1 EPB41L4B TCF21 TUG1 IFRD1 SLCO4A1 SAT1 CRHBP NLRP3

Column: 7283581.f1.xlsx-Suppl1-Unnamed_32
Genes (219): KLK7 DDIT4 BAIAP2 LOX SERPINE1 IL33 NID2 ERF CLEC4A PEMT SDC1 NFASC TTC39A APOBEC3B PCK1 PLTP TSKU PPARGC1A SIM2 H2BC12 RGS1 NMI TRAF3IP3 OGDH BLNK FOSB APOD BTN3A2 IFI27 CYP2B6 FOS SLC22A5 RAP2B CISH APOC3 ACP3 CDH11 SPOCK1 MLF2 SEMA3G CREM ACKR4 SLCO4A1 SGK1 ARHGEF40 KBTBD11 TUBGCP3 RRM2 SSR3 SZRD1 ISG15 FZD5 CTPS1 ZFP36 TPST1 LDLRAD4 ALDH1A3 BCL6 ACACB POGLUT2 IL32 STK26 PRKCB RHOB CDA COL5A2 PTGDS ZKSCAN7 PFKFB2 FRY GATA6 POR RBP1 SH3BP2 GCLM GPR65 LIPA GADD45B MAFF BAG3 RGS3 CEL TACC1 TOB1 ZEB2 CENPU MAGI2 LXN MANSC1 ZNF331 HTRA1 TYRO3 AP1S2 MT1H DHRS3 ZBTB16 MT2A TRAM2 IFI44 PRR5L TNFSF15 NR4A2 GPM6A MDK EPHX1 TFRC ELL2 NRCAM SLC16A1 SYT11 TAP1 SIK1 SACS STRA6 OLFM4 GCNT3 SP140L TMEM100 IGFBP3 C8orf44-SGK3 ZFAND5 F3 FGG CHN2 ROGDI MRPS15 TSC22D3 GUCY1B1 TCEAL2 HSPA6 RGS7 RESF1 CEBPD ST3GAL6 STAP1 LRRC2 MNS1 P4HA1 RREB1 NR4A1 FAM186A SLC39A14 ITGB8 CYP24A1 ENOX1 HBB TNFSF10 FCGR3B IL7 GNG11 TNNT2 TP53 SPSB1 MFNG INHBA STS DIXDC1 NR4A3 GSTM3 ELOVL6 CYP2C8 ARHGAP29 RTP4 B4GALT5 GDF15 KLK6 TNFRSF21 SERPINE2 PPP2R1B NEDD9 C4A SERPINF1 PON2 TACC2 IRX5 GZMB EXPH5 PCLAF PTEN PTP4A1 TLR1 LMCD1 ATF3 DACT1 PARP8 CLDN22 NEFL UBE2M ARHGAP45 FOXI1 SPINK1 PLA2G4C KCNH6 DRC11 MCL1 NEBL SLC19A2 NES LEFTY1 KCNK5 GALNT1 NFKBIA PSMB8 CCL8 ESM1 NPAS2 ELF4 BRINP1 MTNR1A SP110 CDKN1C IGF1 ZBED8 MAP4K4 CST7 SLC66A2 PLXNA2 MT1E PIK3R3

Column: 7283581.f1.xlsx-Suppl1-Unnamed_35
Genes (129): SLC26A4 HLA-C LPAR1 ARSF TGIF1 SGK2 ACAT1 ITGB1 C7 TENT5C IER5 HLA-E ADAM10 C3AR1 IL17RB ADGRG6 UGT2B28 COL16A1 CYP46A1 SARDH SCRN1 HTATIP2 MOCS1 TMEM123 SERPINC1 SLC39A6 DNASE1L3 PTN STC2 IQGAP1 KRT18 FAS MTHFD2 CD55 IL1R1 MYOM2 GLUL DLGAP2 AMT CXCL2 HDGFL3 CRISPLD2 SLC12A6 COTL1 APP ECSIT TPM2 S100A14 SRGN CSF1R HPN PERP CAV2 ATP6V1B2 ID1 ATP6V0E2 LIPC CKAP2 TRAM1 TNFRSF12A VCL IFNGR1 PAPSS2 CXADR ECHDC3 PTMA YBX3 SINHCAF PTPRN2 IER3 NTRK2 CIDEB ACTR3 NR1I3 ITGAV KRT8 TLR2 EDNRB TNFAIP3 CD81 TGFBR2 TRHDE TMSB4X CD14 EFNB2 SPAG5 ASL STAT1 ADH1B HIF1A DBP FRZB MXRA7 FBXL5 CCN1 ADAM9 LEF1 IRF1 NUDT6 RND3 CKLF ATP9A SLC7A8 DCN PCYT2 DNAH3 ALDH2 GJA1 NAGLU CHSY1 BST2 FILIP1L SPARC ARPC5 PDGFRA PLOD2 NMRK1 CSGALNACT1 ETS2 CAVIN1 RPP14 CXCR4 NUAK1 CEBPB HSPB8 BGN PDSS1 CLDN7 RENBP

Column: 7283581.f1.xlsx-Suppl1-Unnamed_38
Genes (762): GPC5 USP33 MBTPS1 PGRMC2 PRPS1 PDLIM4 NSL1 RUNX3 H3C6 TPMT CTSG SNX2 FST TULP3 MAX TFE3 PTGER4 BLTP3B CYP20A1 MIEF1 TM7SF2 PGLYRP4 SRSF10 TMED2 MAP3K2 MRPS35 MGMT PIK3CA GALT PRAMEF1 DDT MYH10 PER2 RNF13 RIPOR2 KLHL27 VNN1 PBX1 BCLAF1 GPRC5D USP47 ADI1 SLC31A1 MYLK LPP SMARCD3 CLDN6 MBP LACTB2 SF3A2 MAPK1IP1L KYAT3 APOL2 SYNCRIP DHFR ATG12 RAB26 NUCKS1 SS18 CDH7 EIF4G1 PEAK1 ERGIC2 PSMD1 LRRFIP1 HBP1 CXCL14 RAB2A NCAM1 CCN4 KPNA3 C2CD5 PSMA7 SLC45A2 LAMP1 TFAM MOB1A RASGRF1 CERT1 MTRR GPR35 PSG6 FAM171A1 AKIRIN1 ATXN1 MTCH2 FBXO3 IFFO1 TNPO3 TOMM20 IL15 PALLD PAAF1 TAF9B MRPL22 AKAP1 PGAP4 OBSL1 DCT ANKHD1 KRR1 LIAS KCNJ5 PEX10 RBM47 CNIH4 SNX1 ZBTB38 MLPH ZBTB44 SLC39A8 ANP32B PML NUDT4 ADNP2 HSPA1A ZNF277 USH1C SLC25A4 ZZEF1 MRPL42 FECH GRK6 SLC35A3 GPR27 PPFIBP1 SRSF7 ITSN1 AFF2 SLC11A2 ZNF580 PKN2 FAM149A NAA35 FMO2 MCF2L LAMTOR3 SNRPD3 NAA15 ELF1 ATP6V1D SPATA20 NARS2 SLC17A3 EMC2 ZNF148 ADARB1 CTAGE4 TMEM47 ANAPC5 PAPOLA GTPBP8 ZKSCAN1 CCL13 ENTPD3 KCNJ15 KIF3B GAREM1 DLD RSRC1 CD46 PIGK NEK1 NUDT21 SORBS2 TMCO1 VGLL4 RALBP1 ILF2 ZNF236 FOXP3 CBR4 SEC31A SIGLEC6 MAP9 CCND1 M6PR DNM1L PCCA SLC27A3 PUS3 CDKL1 YY1 SQLE LTBP2 SLC22A2 AP5M1 STC1 MRPL34 CES1 YIPF5 MLXIPL USP10 G3BP2 SMARCA4 SNAP23 SDHC CRYZL1 HOXA11 ELAVL1 LIMCH1 SMARCC1 CDC27 EPHA1 PRKD2 TRIM2 MPDU1 EDA2R RHEB MBD4 HACD3 WNT6 IFIT1 F11R AGPAT3 SHMT2 DDHD2 DNAJC22 TP53BP1 USP1 RFK ABCA1 AHI1 EFNB3 P2RY6 FBLN1 EIF3A RNF114 IL2RA STIP1 EPS8L1 CA1 HRH2 PHB1 C1D ASNSD1 SMG6 TRADD HOOK1 DLG4 TMED5 TIMM23 PEBP1 ALG13 MED21 SKAP2 CHD4 CLCN3 LMOD1 CITED2 ZNF124 RBM8A HNRNPR PPP6C TWF1 ABCB1 SRSF3 NAT8 PWP1 PRRC2A SYNJ1 TMBIM4 AP1S1 ZNF646 AASDHPPT ATP6V1E1 CDX1 SYNJ2BP SIKE1 UQCRB GRB2 ANKRD11 PDPK1 PIK3R1 SAP18 SLC30A5 KDELR1 TIMM13 HSPA4 TPRKB ABRAXAS2 EID1 ERLIN1 ARMC1 LYRM2 ACSS3 GRINA NBN RBBP6 CARD10 RMDN1 SEC14L5 PHACTR2 CPPED1 WWP1 CACNB3 DYNLRB1 CIAO1 LIN7C SMC3 NDUFA8 RAB11FIP2 CYP4F2 ARPP19 GNL3L LSM14A PTPN4 PEX3 MTUS1 FABP4 TESK2 ABI1 SPARCL1 GRM6 CHMP2B CNOT7 LRRC32 ZNF652 KRAS ACSL6 VAMP3 PUM1 TUG1 RRAGD PYGB CD4 FLRT3 GRAMD1C EPHA2 CDCP1 HSPH1 NFATC3 WDTC1 BTG1 METTL9 ST13 TTF1 ARIH2 BBOX1 TLE2 LHX6 CYP1A2 PIK3CD LAMP2 NREP GDI2 CSNK2A1 SERPINI1 CMC2 ZC3H14 APH1A HMGN4 BMP6 ESF1 KLHL24 WIPI2 RAP2A PAWR PLAUR TBC1D2B TNPO2 MRPS12 SRCAP ATP1B1 ENO1 ANP32A HNRNPC HLA-DOB POLR2J SLC28A2 ENPP2 PQBP1 SERTAD2 MEFV PMFBP1 PRDX2 NIT2 BPTF PRKAA2 MBNL2 RBMS1 CDK14 PIH1D1 FXYD3 MPHOSPH8 SLC25A13 CYP2A6 DNAJC8 MAP7D3 SPEN PAX5 CRK SART3 TMEM70 OXA1L RIOK3 ENPP1 PCCB MTF2 CHD9 TRIM29 HSPE1-MOB4 LEPROT NDRG2 PGAP3 APAF1 DDA1 CAPZB ECI1 UROD TMPRSS11D HSPA9 GSTM5 HSP90B1 NNT KDM4B TRAPPC3 GNS PDLIM5 LDB1 DENND1B QTMAN SAT1 RHBDF1 C4BPA CLPP SKIC3 NRGN PCSK6 ITGA3 HSD17B11 DFFA BSDC1 GABBR2 USO1 NDUFS2 CHD3 FNDC3B CMAS OXR1 ACTR2 NDUFB1 EFNA5 GOSR1 TMEM230 HOXA7 PARD3 ATF6 PCDH9 ATM API5 ZNF507 BTG2 MIIP SUCLA2 MED16 DLK2 ACOT1 KRT2 NDUFA10 TBXT TFPI LECT2 CRBN BBX PSMB4 MAP2K7 GNAZ RRAS2 PTPN18 TRAPPC8 RET PIN4 GALK2 NBR1 MRPL35 PHLDB1 CPT2 GGA1 TPD52 FBXW11 RHOD PPP1R7 FUT3 SSX2IP KHNYN NR1D1 DDX3X TRIO NR3C1 WWTR1 SRPK2 CILP TMEM135 GGCX GPA33 DMAC2L CTDSPL EGFR PHACTR4 PNPLA2 GJB1 AGA SUOX SEL1L MUC5AC CSRP2 AMZ2 CYB5B KPNA4 MYCBP2 SPOP FMR1 ZKSCAN5 FAM120A KPNA6 MYH11 ZNF654 TSFM THOC2 MITF MALT1 AAGAB GIMAP1-GIMAP5 BDH2 IMP3 TMEM260 POLR2K RC3H2 COL18A1 DNAJC6 NSG1 SEMA4F GALR3 MYLIP ACAA2 SLC6A2 KRIT1 PPP1R12A FAM20B PDAP1 ZBTB7A IL12RB1 RAB1A SMAD1 BRCC3 ARID4B CADM3 RAB5C TMEM63A ZYX GGCT L2HGDH TOMM40 TCL1A ACAP1 ARL1 E2F4 PROC TMEM106B RSL1D1 DERA DNAJC7 CMTM6 RNF19A SUMO1 NPY5R RHAG LRP2 PDSS2 BSG GLB1L LMAN1 RIT1 PRPF40A STOML2 ENC1 ACP1 BNC2 BFAR ZNF22 CASQ2 MAP1A CCT2 PPP2R5C SSB CUX1 ETFA HNF4G LYPLA1 UBE2H PDE7B PMS2 MAP3K5 MID2 FEZ2 PLEKHA5 TP53I11 PSG7 TBC1D15 KMT5B CTSE GRK2 DHX9 CUL5 FAM13A CTSA RNF146 FSD1 TMBIM6 PFDN1 SCYL2 RCAN1 ARF3 RAB7A OAS2 SETD1A CD84 CEP57 ACBD3 CREB1 UBE2C BRD2 KAZN RRAGC RABGAP1 JAG2 MTO1 NAT1 CACYBP SDHD IGF2R ATP6V1C1 CBX5 PPP2R5E CHFR HLA-DRB4 SMAD5 KHDRBS1 RTCA LGR4 IDUA PSMC2 LPXN PLEKHA1 SON STX6 PHLPP2 SERBP1 ZNF532 RUFY3 CALR RNF167 ALCAM FPR1 TPP1 SNTB2 BZW1 OGFR SERINC3 ING3 GLYR1 GNAQ GOLGA4 PDGFC DES HSPA4L HMGCR HEXIM1 CD38 CBR1 RB1CC1 PRRG3 MX2 ILF3 CTBS RHOQ PABPC4 TERF1 COPS8 PSG1 TREM2 BCL10 CADM1 SPINK2 E2F1 TRIP4 NUDT3 MRS2 MTHFD1 DRP2 IL15RA POLR2E FH CFDP1 ALDH9A1 PLAAT3 PTK2 ARMCX3 RECQL SUCLG2 LYSET NECAB2 SEC14L1 UGCG NDUFAF1 TRIM44 PRKAR1A MCFD2 ABHD2 DENND10 DMXL2 GRSF1 OXTR ACRV1 MED6 IFT122 CTSL MRPS28 PTAFR GATAD1 RASL10A PDP1 PSMF1 CPA2 EPRS1 MRPL13 MT4 FAXDC2 CDKN2C QKI LSR STX16 SLC12A4 PCYOX1L DHRS12 CEP350 DERL1 ARL6IP5 ABCG1 IFT46 NKTR TMEM254 AGAP1 NUP214 JMJD7-PLA2G4B OR10H3 MAN2A1 ELAVL3 GPR15 FGGY STAT4 ZNF93 PRR13 RBM25 L3MBTL1 VGLL1 CYP2B6 RGL1 ITSN2 COX11 RBKS

Column: 7283581.f1.xlsx-Suppl1-Unnamed_41
Genes (137): AHCY FLNA MEIS2 HTR2B PNMA2 FMO3 GPM6B GMFG SLC4A1 TNFRSF11B AXL CD47 ARPC1B CD37 HSD11B2 IRF8 RGS2 SERPINF2 ARHGAP15 HLA-DQA1 YWHAH S100A6 HCK PHGDH DOCK2 PLSCR1 BIRC3 TNNC1 PLCL1 GRAMD1B STK17A DYRK2 FBN1 SOX4 IL7R ATAD2B MSR1 CA2 TSPAN13 PSMB10 GIMAP6 CXCL12 PLEKHO1 ARHGDIB TLN2 PDLIM2 FGL2 RHCG PKP2 HLA-F MEF2C C1QA ID3 RGS10 RAB31 JPT1 TUBA1A PDK2 ANKRD46 PFKP POLD3 HLA-B NCOR2 HDAC6 DSE ECHDC2 MPZL2 CPNE6 ANXA2 GAMT SLC22A8 RNASET2 ALOX5AP LCP2 S100A10 HLF SOD2 EGR1 ALPL TUSC3 CAV1 HLA-DRA TCF4 BHLHE41 FAM110B RAI2 GALNT7 NRP1 ETNPPL THBS1 SUCLG1 CLPTM1 SLC25A10 GBP2 SLC2A10 CPVL FTCD TOX LGALS1 RNASE1 MSRA DUSP6 ESYT1 MACF1 KLHL3 COL14A1 C1R CLDN3 CD24 PTGS2 DNASE1 AEBP1 SELPLG ADCY7 CLEC2B LPCAT1 S100A4 CDHR5 PXMP2 ASNS HYAL1 MGP LPGAT1 CD74 MICU1 AKAP12 VCAM1 PKLR OSMR UCHL1 GAD1 DCK GNAI1 HLA-DMB HAVCR1 MID1 RFTN1

Column: 7283581.f1.xlsx-Suppl1-Unnamed_45
Genes (383): AASS MOCS2 TMEM158 USP2 SLC16A4 QSOX1 GLG1 SRP72 TLR5 TRAK2 PTGIS GNB1 RXRA CLCN5 TPPP3 COL4A6 IL6R CYP11B2 CD209 ARL5A SVEP1 HDAC9 SLC13A2 DCAF7 HHEX TCF25 GOSR2 MARCHF6 RUBCNL METTL1 MT1M ENTPD1 DNAJB9 SPRY1 THSD7A WIPI1 CA12 EIF1AX SMAGP LYPD1 TDO2 ZDHHC13 KLHDC10 HABP2 SPIN1 DICER1 C2CD2 RBPMS CSPP1 SEZ6L2 INSR LRPPRC MPZL1 SPAG9 PLPP3 MTDH CCN2 DLST IL2RG LAIR1 SSTR2 ADH1C COL5A1 HSPD1 COL4A3 CALB1 IL16 ISCA1 UQCRC2 ADGRF5 DPP8 SOCS2 PTGES TM7SF3 RUNDC3B HMOX2 SLC6A20 HSP90AA1 PTGS1 ITGA6 ATP6V1A AGT SLC17A1 ATP6V1B1 FKBP5 CD164 TNFAIP6 CPM SRRM2 PTPRE SAA1 MTFR1 LOXL2 UFL1 HIPK3 GOLGA2 IGF1R RO60 SLC38A6 CDC42BPA MAN2B1 MYRF UBE3A CHI3L1 RETREG1 PDE4DIP IL2RB SCAF11 SH3GL3 OSBPL1A CRLF3 SLC16A10 BCCIP VDAC1 PLCE1 PGGHG SFTPC RAPGEF2 TPCN1 ANK3 AQP1 PPIG SDHB ABLIM1 LUC7L3 SH2D1A JAM2 HADHA GABARAPL1 CDC14B MAPKAP1 LIMS1 ACOX1 HMGCS2 EZR GPR18 MMUT ENPEP DLAT TRAF3 PURA SLC25A32 HMGCS1 ARHGAP25 FBXO9 RHOBTB3 GOT1 GOLIM4 CALD1 ARSL CACNA2D3 RNF5 SAR1B WWC1 PRF1 PRKCI SGPP1 APOLD1 ST3GAL4 TP53TG3 SLC1A1 AP3D1 SLC13A1 PEX7 RAD23A PLXDC2 SLC5A3 ID2 RDX MS4A1 SH2B3 CALHM2 VDR SOX15 FOXO3 CEMIP MT1HL1 LGALS4 MAGT1 ANKRD12 TBL1X TMT1A AHCYL1 ETFDH SH3YL1 IDH3B TNPO1 MCCC2 EPM2AIP1 DUSP3 TPR ST3GAL1 PICALM KIF5B PRPF4 MRPS31 PGRMC1 SLC75A1 FXR1 RAD21 PRKCQ MLX UBXN4 IFNAR2 DECR2 PALM2AKAP2 CPNE3 SUZ12 BHLHE40 SET TIPARP YWHAE PPARA EHBP1 RGS4 AOX1 STAG2 NPEPPS TTC3 BNIP3L MAPRE3 ACADM FYN PTER SRSF5 FOXO4 HMG20B INPP5D MLEC UQCRC1 TSC22D2 SLC25A20 WASL MMP2 IDH2 DBT SPOCK2 DACH1 PTTG1 PNPLA4 IGFBP4 NDUFS1 DENND2B TYMP SLC16A7 SCAMP1 LCP1 ETNK2 WASHC4 ZBTB20 RORA KLF6 TUBB2A EIF5B CYFIP2 DYNC1LI2 ANGPT1 IRF7 RNF14 CAT KCNS3 NEK11 PTPRO HK1 ZNF24 COMP LAMP3 MICOS10-NBL1 CD300A SOBP MT1G MYO6 NRIP1 RYBP MUC13 PSPH ECHDC1 KPNB1 TIMP3 SEC62 GABRA2 PLPBP TACO1 ACSL3 ZC3H15 AP1AR PRRC2C CYP3A5 NFKBIE MYO1F PLEKHO2 SECISBP2L KTN1 UBE2W RASSF4 SH3BP5 PAQR5 WAC CH25H TOP1 IL6ST P2RY13 SLC31A2 NKG7 GULP1 DDX18 PDK4 ADRA2A ATRX BTN2A2 PODXL WSB1 IDO1 ADGRD2 KLHL20 DNAJB1 STK16 DEFB1 PARP12 PLXNA1 CHI3L2 MT1F WNK1 RNF24 XCL1 CCNB1IP1 IDH3A ESRRG YIPF6 SNX4 PTPRD HMGB1 AKAP13 MRPS18B RTN4 FGF9 TLR7 MSMO1 PRRG4 RANBP2 HBA1 TBC1D8B RAB14 KCNN2 VAMP2 RPS11 ZCCHC24 CFLAR MYL10 TGOLN2 HNMT TUBG1 DDX17 RABGGTB DUSP1 SEC63 GADD45A ACO2 KLF9 NDUFB7 UBE2G2 HGD DDX24 IVD PVRIG THUMPD1 PDZD2 NPHS1 PLCB1 SYNE2 HBD NCKAP1L NEDD4L BCL11A HPGDS AUH PKP4 SDC3 GNB5 IGFBP5 EIF5 RASAL1 FERMT2

Column: 7283581.f1.xlsx-Suppl1-Unnamed_49
Genes (47): F11 SLC25A46 GABRP AIFM1 ABCC2 AQP7 AKR7A2 SCD ARSB FDX1 LIPG SLA GPS1 TYRP1 H2BC5 ERBB4 C1QTNF3 GAL3ST1 DDO ESR1 HNRNPA3 FMO4 SLC22A7 BTD PCTP FABP3 SLC22A13 ANXA9 CTSB THEMIS2 MAP7 MAP1B KLF2 ACP5 LGMN GMCL1 FASTKD3 KCTD12 AKR1A1 ALDH5A1 AGRN STX3 TXNIP VIL1 GNPDA1 TUBAL3 KLF4
